Paper: PMC11620237
Gene lists read by software from the paper's tables and supplementary files (Rummagene). Names were converted to human gene symbols, whatever the organism studied; row order is not kept.

Column: main.nxml-Table_1-Function; main.nxml-Table_2-Function
Genes (8): ATP5PF F10 F2 F3 F5 F7 F8 F9
